Source: Rummagene, which extracts columns of genes from supplementary tables. Genes are given as human symbols even where the study used another organism, and not in the table's order.

Genes (31): CSRP1, CXCL5, KANK2, TNFRSF9, IL32, NFKB1, CNBP, ATF5, TNIP1, CXCL1, TNFRSF12A, TRIM28, TNFRSF10B, UBTF, RELT, CXCL3, NFKBIA, RELB, TNFAIP1, TNFRSF1A, CXCL8, CCL2, TNFRSF10D, CHD4, TNFAIP8, TNFAIP3, NFKB2, TNFAIP2, CXCL2, RELA, ETV4
Column: cimb-44-00411.nxml--Genes
Caption: on the contrary, the expression of ATF5, CHD4, CNBP, and other genes was reduced (**Table 4**)  Representatives of genes whose mRNA levels were differentially expressed after 6 h as well as after 12 and 24 h of incubation of A549 cells with EVsUpregulatedCCL2CXCL1CXCL2CXCL3CXCL5CXCL8IL32NFKB1NFKB2NFKBIARELARELBRELTTNFAIP1TNFAIP2TNFAIP3TNFAIP8TNFRSF10BTNFRSF10DTNFRSF12ATNFRSF1ATNFRSF9TNIP1DownregulatedATF5CHD4CNBPCSRP1ETV4KANK2TRIM28UBTF

Paper: PMC9777395
